Paper: PMC12752529
Source: Rummagene, which extracts columns of genes from supplementary tables. Genes are given as human symbols even where the study used another organism, and not in the table's order.

Column: main.nxml-Table_4-Gene
Genes (8): AKT1, DCT, GAPDH, ILK, MC1R, MITF, TYR, TYRP1

Column: main.nxml-Table_5-primary_antibody
Genes (7): AKT1, DCT, ILK, MC1R, MITF, TYR, TYRP1
